Paper: PMC4113672
Source: Rummagene, which extracts columns of genes from supplementary tables. Genes are given as human symbols even where the study used another organism, and not in the table's order.

Column: 1752-0509-8-83-S18.xls-Sheet1-Gene_Symbol; 1752-0509-8-83-S10.xlsx-cancer_MMI-network-Gene_symbol_coding_RNA; 1752-0509-8-83-S11.xlsx-Sheet1-mRNA
Caption: of interactions taken from the MMI-networks (Additional file 17: Table S13 and Additional file **18**)  Additional file 18Table S14 — Annotation of miRNA/mRNA interactions from the breast cancer MMI-network to predicted and validated miRNA targets. The table provides annotations of miRNA/mRNA interactions extracted from the breast cancer MMI-network to miRNA target predictions from TargetScan and experimentally validated miRNA targets from miRTarbase  Click here for file
Genes (377): IL2RB, CDC42SE2, COL4A4, LRRC2, FRMD6, FIGNL2, CTLA4, LRRTM2, BNC2, PRRX1, LPAR1, GAB3, TNFRSF1B, CSF2RB, DBF4, ITGAL, MLKL, CYP1B1, PPP1R16B, CDC25A, PRICKLE2, HMGA2, NCAM2, SNX29, IL18R1, CCR5, CD28, XPNPEP2, AVPR2, PLA2G2D, BTLA, LSAMP, IPCEF1, SRPK1, SPIB, SEC23A, GLI2, IL10RA, VGLL3, THEMIS2, ROBO4, KCNA6, FAT3, LRRC15, RUMY2, SLAMF6, FBLN1, ZNF831, DAB2, SLC25A53, TIGIT, DOK6, FBN1, WIPF1, BCL11B, ADGRG5, STAT1, PDGFRA, SLAMF1, NAP1L3, CD6, NLRC5, NLRP1, GPR55, PRKCA, GCSAM, FZD4, LRRC32, RGS18, SCN4B, CRISPLD2, SVEP1, DCN, MAL, SPOCK1, CYS1, ADGRG3, CELF2, KLHL6, FCRL5, SUV39H2, C11orf21, ERVFRD-1, BTN2A2, CLEC2D, IFI44L, DIPK2B, NLRC3, TRPM6, GJD3, ROR1, SLCO5A1, BCL11A, PTAFR, CD40LG, PDGFC, WNT10A, CXCL13, IRF4, RAD21, RASA4, B3GAT1, MGAT3, MEDAG, JAZF1, DOCK8, VSTM4, NOX4, C10orf105, TMEM140, KCNA3, TRAF1, CHRDL1, STMN1, TCERG1, LIPG, CASQ2, TACR1, ARHGEF15, TGFBR2, SERTAD2, TCF7, CD8B, KCNA1, CTSS, P4HA3, TIMP3, GRID1, CCDC77, SEMA5A, GBP5, ZBP1, ZFHX4, GBP4, PDCD1LG2, TRPC6, CTSC, HRH1, MRC1, IKZF1, ICOS, KIF19, ZNF276, BHLHE22, TBX21, RUNX3, VSIR, LAT, CD226, ETS1, HOXA11, BTN3A2, CD5, SCML4, PDCD1, KLRD1, SMIM3, ATOH8, CCDC69, SLC19A3, KBTBD8, CD4, KIAA1549L, TLR10, SORCS2, RCSD1, POU2AF1, FOXP3, CD247, IGF1, IRAK2, NTM, CXCR5, TNFRSF19, SCN9A, RAB8B, KLRG1, SCARA5, JCAD, LTB, FREM1, MAB21L1, NHS, DUSP1, RBMS3, CNR1, MPEG1, PPAT, LRRN3, RUNX2, PTPRB, XRCC2, C1QTNF6, PALM2AKAP2, PCDH7, AMPH, GLT1D1, HLA-E, ABCA8, FLRT2, PLPPR4, TBX15, ABCC9, DOC2B, SNED1, CD1E, OAF, CD244, APOBEC3D, GRK6, GIMAP6, SAMHD1, TOX, KCTD12, GFPT2, HLA-DOA, MYO1F, EIF5A2, TWIST1, LGALS9, FSTL1, PRF1, EVC, TGFB3, P2RY8, KLHL14, IRF8, CRB2, C7, CLIC5, MBP, NCAPD2, CYTH1, CYBB, POFUT4, GNG2, GPC6, BTN3A3, SEMA4D, TLR8, TNFSF14, MET, OGN, STK10, MITF, EPAS1, FMO2, PRKCB, IGF2BP3, SLAMF7, LCP1, MLPH, TLL2, CCR7, GPSM3, MAF, KCNJ10, SNAI3, ACSL5, TLDC2, LAMP5, CX3CL1, ARMH4, ICAM4, SPN, AKAP12, AGAP2, MEOX1, CEMIP2, GBP6, CSF2RA, ZEB1, CMKLR2, IL12RB2, TNFRSF9, NUAK1, MS4A1, CD1D, CCR6, CPEB1, CLIP3, AKNA, SNX20, PRKX, MME, ZNF639, CRTAM, MFNG, SERPINF2, FCRLA, ADGRL3, SHISA6, H6PD, CCL5, TCF4, LY9, ZNF365, CLEC10A, LIMD2, BDH1, BHLHE41, FOXF2, HAS2, JPH3, IRF1, CAMK2A, CCR2, PCDHB7, SYNPO, ARHGAP45, GAS7, GALNT10, SLAMF8, TNIP3, MCOLN2, SFRP1, ARHGAP30, SPOCK2, EDNRA, SV2B, CXCL12, TVP23A, GDF6, GPIHBP1, SLA, DCANP1, SSPN, GIPC2, KIF21B, SH3PXD2B, PEAR1, SLA2, TACC1, STX1B, SGCD, ANKRD53, CADM3, SH2D1A, CD96, FUT7, JAK1, SYT11, HROB, FAM78A, HTRA1, NSD2, ANGPT2, CCT5, TNFRSF8, TAP2, DOCK2, TENM4, PARVG, FGL2, ITK, F2R, CCND2, SLC24A4, CDHR1, CPNE5, GPR132, ACVRL1, DIO2, NGFR, CDK1, CAPN6, E2F3, ADAMTS9, SCML2, ASPN, KCNAB2, POLR2D, UNC5C, E2F2, KCNJ12, BTN3A1, TMEM200A

Column: 1752-0509-8-83-S4.xlsx-Sheet1-mRNA
Caption: we built in normal breast a network of pure and mixed sponge interactions (Figure **4**)  Additional file 4Table S4 — Weights of the sponge interactions in the normal MMI-network. The table lists the weight assigned to each mRNA/lncRNA sponge interaction in the normal MMI-network based on the number of the shared miRNAs  Click here for file
Genes (1609): SMC5, CMTM4, GRIK3, EFHC1, RFC3, ANGPT1, C1QTNF7, DIRAS3, SLC19A3, TSEN34, DSC3, H1-0, PPM1H, WWC1, TRIM29, MAPK10, ACTR1A, ENPP5, HACD3, NKRF, PCDHA11, HDAC1, NUP35, CFL2, TSPYL4, RUNX3, DLD, PPP1R13B, PODNL1, DNAH5, SLC2A12, KCNJ14, MEST, MAML1, MORN4, SS18L1, FBXO21, PRKN, SELENOI, TENT5B, PDE4B, CDC14A, CTBP2, GALNT3, WNT11, MBOAT1, NCCRP1, GCNT1, PDZD2, NWD1, NALCN, DERL3, CSRP1, PLEKHA6, TTC8, JUP, SYT12, RAPGEFL1, AFF3, ABHD5, DLG3, ZBTB43, DHFR2, BEX4, GREB1, ZNF549, SLC25A40, PAN3, ZNF512, NUP62CL, CYP26B1, DCAF7, PARVA, TTLL4, KCNS1, SEC14L2, B4GALT1, CD164L2, LAMA4, DZANK1, TDRP, ZNF599, SYPL2, KDM5B, C2CD2, FBXO27, EMP1, ISG20L2, CMYA5, GRHL3, FBXL19, CXADR, BRIP1, TIFA, PRDM15, DCDC2, RASGRP1, NUDT11, SLC4A8, BCL2L11, LRRN1, SLC7A5, OSGIN2, ROBO4, RBM11, HEPH, EBF3, VAV3, FMN1, MARK2, MAGI3, ANKRD40, POGZ, SPINT1, DAPP1, HSPA12A, SNRK, CTNND2, IQGAP2, ENTPD7, TRAPPC2, USP28, CEACAM1, PTPRB, THUMPD1, CADM4, ZNF26, CRTAP, ACO1, TMT1A, PKP1, TGIF2, PAQR7, NAP1L2, RALGPS2, PICALM, FRAS1, ZNF667, SLC35F3, PLPP5, DENND11, LAMC1, CCDC6, MATCAP2, ZNF107, AKAP5, CLIC5, SORT1, ZNF750, SPDL1, GNG7, BCL2L2, DNMT3B, PDE1C, GABRE, RASAL1, RAP1GAP, DDR1, ZNF33A, TMEM26, CLBA1, NFYA, TGFBR2, RFLNA, EPS8L2, SAXO6, TMEM52B, FARP1, PCDH9, ABTB3, C17orf107, NEK8, TTC9, POU2F3, CASP6, HOXC8, EFNB3, KIAA1217, HNMT, SETD7, PHACTR4, PNN, ADIPOR2, PHKA1, TASP1, FFAR2, KANK1, SDR42E1, GINS1, LAYN, NOLC1, ZDHHC23, ZNF93, SEC23A, TMEM267, ITPR1, FBLIM1, CHRNB2, CPPED1, LIG3, AP3S2, AKAP12, PDE6B, LSM11, SPEF2, CADM2, CDH3, PTPRQ, CARD14, CTDSPL, CYB561, CCDC9B, MAPK8IP2, ZNF875, UMPS, ZNF135, RAI1, RDX, TRIM14, HHAT, STX3, AQP3, PLEKHH1, DEDD, TDP1, PAQR5, GOLGA6L9, ZNF418, FBXW8, SLC1A7, ZNF211, TESK2, TFAP2C, RND2, RAB11FIP1, RUNX1, LRATD2, DSG2, LHFPL1, ZNF483, RBM23, RBM8A, SAMD5, SLC1A2, LZTS1, SPARC, GATA3, ATPSCKMT, ZNF548, RHOBTB3, AFAP1L1, TTC22, OSBPL3, TRIM27, ZNF202, SPATS2, SYNGR1, EXOSC2, B3GALT5, IKBKB, ACOT11, PEX19, CNTD1, PDK3, FAM110C, ZNF785, SOWAHC, CHD3, RNF24, MYCBP2, RASSF10, PIP4K2C, SAMD12, NEURL1, DSP, IL20RB, ACACB, CTIF, ETNK1, HNF4G, DGAT1, KCNMB1, CANT1, CYP27B1, RPGRIP1L, PDGFA, TRPS1, NNT, EDEM1, PTCHD1, EYA4, RBMX, NRG1, SH3GLB1, EHD3, CCNJL, ZNF300, ZSWIM4, SNX10, DTX1, BAIAP2, ANKS1B, TMEM123, RASL11B, KY, TACC1, ITPR2, RBM47, CNNM4, ORMDL3, ZNF317, ZNF544, PPAT, PITPNM3, ESRRG, ZCCHC8, RUNX2, KIF26B, ABI2, BNIPL, SCNN1G, PPP1R13L, CACNA1C, FAM241B, FGFR2, RPS6KA1, PSD4, DUSP16, RSBN1L, TES, SYT9, CLVS1, RAB3D, SET, TRIM62, L3MBTL4, NEGR1, TOB2, MTURN, ERG, CA12, RHOA, PGAP2, SATB2, TSPAN14, SLC38A1, BCL7B, NT5C2, CNNM1, CCDC8, GLS2, C1orf116, RAB36, PRR15L, CHSY1, HS6ST2, TMEM140, LRRC27, RAB27B, AIFM2, UBE2Z, XYLB, SLC7A11, COL17A1, CEP85, CLSTN1, MUC20, FOXN3, SDC4, POU2AF1, LAMC2, SORBS2, DCAF16, RAD51B, ASB13, ZNF830, SCN2B, SHTN1, PHC1, IFNLR1, SHISA9, CAV1, POF1B, TENM4, XDH, TIMP3, ZBED4, NRP1, VAMP3, E2F5, PALM2AKAP2, MMS22L, MMRN2, ITGA10, OXTR, ERICH3, SLC52A3, RNF43, STYK1, TCF7, CDCA7L, NETO2, YPEL2, ADAM10, TNS3, FZD4, RBM12, CGNL1, ZNF860, METTL16, RHPN1, MEOX2, BTBD3, ANGPTL2, SLC25A29, TNK1, ZBTB9, ZNF439, TBC1D9, ADGRG1, MARK1, PSTPIP2, SETD6, SCAMP5, TBX3, CYP4F22, TMEM51, TRAM1L1, METAP1, DFFB, HID1, SLC29A4, AARD, FUT2, ACBD7, FAM13B, USP43, MEX3A, TMEM67, IQCH, ERBB4, TPD52, COBL, PRR3, SMARCC1, GCSAM, TTC19, SLC25A20, CX3CL1, ITGB1, TLN2, EMX2, MYBL1, CLMP, F2RL1, TP73, SNX30, NTM, ARHGEF5, CLGN, PEG10, RIC3, PFKFB3, GLDN, ST8SIA1, EPHB4, ODF2L, NIPSNAP1, DGAT2, PKP4, ARL4C, SS18, SPATA6L, KIF3A, LRP2, MEGF10, VGLL4, ZBTB24, DNALI1, CHDH, DHDDS, GRHL2, STC2, IQCB1, NUDT10, BEGAIN, MYO1C, NMT2, SPATA13, DIRAS1, NONO, UBXN10, SAPCD2, TMPO, ESR1, CLCN4, MSI1, ADAM11, MFN2, ZNF516, ANK2, GLB1L2, PM20D2, CHD6, PGRMC2, RIMS3, CROT, RASD2, MAGEF1, IRF6, MLXIPL, AUTS2, UNC5C, KIF5C, IGF1R, MAPKBP1, GOLGA8A, UBIAD1, NPR3, CADPS2, CD2AP, RIPK4, GABRP, ANKRD13A, PLS1, RTN3, GGA2, OSBP2, H3-3B, PPP1R14C, KIAA0753, IL4R, FAT2, CDCP1, TC2N, PLPP6, FOXA1, VTCN1, RIDA, SAYSD1, CD24, HNRNPD, SDC1, CSRNP3, ZNF140, BTRC, PRPF38A, ABCD2, NGFR, FYB2, SDR16C5, TMEM200B, ITGB1BP1, RNF157, IL1R1, PIGR, TXLNA, FNBP1L, KCNK2, NEXMIF, GRHL1, ZNF681, TRIM46, ASB3, SPTBN1, ZNF33B, KLHL31, ADM2, EVA1A, TMEM230, GLYATL1, PARD6B, CBX4, ACTR3B, PRLR, POLDIP3, FANCF, CDK20, TRIM36, LEF1, ZNF254, FAM3B, AP1S3, CAV2, PKDCC, PROM2, MYO5B, KSR2, TLE1, CORO2A, HAPLN4, ACSS3, KLHL42, TRAF4, SLAIN1, DIP2B, TCAF2, TNIK, FANCL, HSPB7, KCTD20, ZBTB33, CDKN2B, CMTM6, C10orf90, AFAP1L2, ACER3, PXYLP1, IQSEC3, CCSER1, RHOH, ASPNAT, JARID2, PLEKHS1, TBC1D22B, RANBP17, TMEM87B, GJC1, ZNF814, MYRF, ZNF134, PARD6G, ADSS2, COBLL1, ZNF423, LYPD6, KBTBD6, LRRC8D, CELF5, ZNF263, MGAT4A, NAALADL2, COG3, HNRNPF, ZNF562, BAALC, CSTPP1, GPD1, RHPN2, GRAMD2A, MECOM, ZNF844, NRIP3, DSC1, HS3ST1, SSX2IP, DDX17, FRMD6, REPS2, CTNND1, SH3RF1, ZNF12, CLXN, EHF, CD36, TRIM59, PLEKHG4B, PKP2, SIN3A, APH1A, ANXA6, BTN2A2, SLC2A1, RSPO1, IGSF5, P2RX4, MAP4, SRSF6, UNK, HCAR2, CASP2, SMIM3, TMEM130, ADGRL4, RAB39B, ZNF260, GINS2, SINHCAF, ASAH1, TENM2, CAPN2, SPRING1, NHSL3, ETV4, SDCBP, BNIP3, SAXO2, ALDH3A2, LRAT, EML5, XK, MBLAC2, GRPR, MMD, BCAP29, SEMA4A, CMTM7, SP6, NOXRED1, SVIP, ARNT2, TGFA, CDHR1, TWIST1, ELF3, ASTN2, BNIP3L, EFNA4, ZNF250, NFXL1, LVRN, STRBP, KL, ANKRD53, RAD18, ZNF709, KCTD3, ZNF652, LIPG, ETV1, ZNF552, FLT1, RFWD3, CACNB3, FRMD4A, TENT5C, PLK2, SLC4A7, TP53BP2, SLC39A8, TMEM63C, SLC14A2, APBA2, MYO6, LIPH, PRDM10, SLC35B2, PTPRS, CSPG4, SEMA4D, PXDN, CCDC85A, CCDC120, EZR, SUCNR1, RXRA, ATP1B1, OR51E1, SOX11, KRT80, SORL1, PTPN2, SHANK2, TP63, CHRM1, GNS, HADHB, SRC, EML1, FSIP1, EEIG1, RCAN3, DDX31, MTCL1, ARSJ, PARP8, PRR15, ILDR1, PHLDA1, MDH1B, PAICS, ARHGAP44, CDS1, KATNIP, SLC16A4, UTP25, ARHGAP31, POGK, CELSR1, PCYOX1L, NSUN7, TNS4, PRKAR2B, RAB7A, PIGN, DCHS2, FERMT1, FMOD, FAXC, GPR39, SHROOM4, LPL, BAIAP2L1, NECTIN4, PPFIA4, NOS1AP, TMPRSS3, SEMA3G, NEK5, ABCC3, ABCC9, RAB3IP, KLHL13, TRIM26, ZNF793, PTGER3, NSUN6, RTKN2, HOMER1, ARAP2, SOSTDC1, BEND3, TMEM71, EPAS1, LUC7L2, SPIN3, ZNF19, ICMT, SHROOM2, ALCAM, QKI, CDKL2, HAUS5, ZNF682, ELF5, ATP8B1, FLRT3, ING5, FZD3, RBPMS2, BRD1, FJX1, STK26, FOXQ1, DIAPH2, POLR1B, FAM167A, INSYN2B, PDE2A, COL8A2, IL17RD, ANO1, TPM1, ZNF329, MPP2, TIA1, CES4A, MYO15A, COL4A3, LMO7, GRK3, DIPK1A, AP1AR, CCDC125, PTK6, SGCG, KCNB1, ZSCAN12, SFRP1, ARHGAP39, SOWAHB, FGF2, SUSD4, PATJ, CACNA1D, ZNF268, SLC25A16, ZZZ3, OAT, CRISPLD1, ITGB8, WNK3, FHIP1A, CTC1, CCDC92, TKFC, MYLK, CFAP263, USP54, YTHDC1, BACH2, SPICE1, SLC25A15, ZNF648, QTRT2, FGD6, CALM1, SDK2, SEMA4B, GNAI1, ALKBH5, GTF3C2, NPAS3, SEZ6L2, DRD2, ADAM28, P3H2, DTX3, SASS6, SRSF12, CFAP91, ETV5, B3GAT1, NAV2, SBSPON, SNED1, NFASC, STK40, GLI3, MSI2, ZNF708, WHRN, SURF4, TOMM34, ABHD17C, ZNF10, TBC1D2B, WNT4, KIF24, TVP23A, CCDC30, CD302, CACNB4, ZNF530, GALNT6, DENND2B, PERP, GRIP1, DHRS13, ATP13A4, CRB2, NSG1, RARB, PIAS3, TMED3, FOXI1, EML4, TET3, NAA40, ZNF561, JPH1, CHKA, SV2A, KCNIP2, ALDH18A1, CA8, TJP2, KCNK1, SLC25A18, SCYL3, MLPH, XBP1, FCHSD1, TNFRSF11A, MYO16, C12orf76, CCDC191, UBE2D4, ZNF74, TSPAN3, PCYT1B, SCN2A, SNAPIN, ATP9A, PROSER2, IL20RA, CLDN11, PLAAT5, ARHGAP24, ZNF75A, KLHDC7B, PGM2, BHMT2, WSB2, STS, GALNT7, CCR6, DBF4, TMEM237, ELAPOR1, EIF4EBP2, TLR4, ACOX1, GNG2, TTLL5, LMCD1, CDC50B, OSTM1, NUP210, INPP5K, ADH1B, GCNT2, DKC1, NME5, HS6ST1, ARHGAP19, DENND5A, ZYG11A, MAP3K1, GBE1, RCC2, CADM1, MGME1, FUBP1, SLC16A6, RNF39, KCTD14, PDCD4, MAPK13, SLC15A2, PRSS16, PRMT6, EIF4E3, PPP3CB, FHAD1, ZNF286A, APP, ODF2, GDAP1, TESMIN, RBPMS, CEP83, RABL2A, PTPRZ1, MAP7D3, ZNF644, PKHD1, KIF3C, FANCD2, SETDB2, SYNJ2, B3GNT2, FZD1, SLC35F2, PTK7, FAM222A, NIPSNAP3B, SBK1, PRKCQ, PJA1, STX12, ILRUN, HMGCS2, GPT2, LGR6, ATPAF1, SLC22A3, RNF183, HEPACAM2, AMIGO2, COIL, BEAN1, ABLIM3, ST6GALNAC5, KIF23, ALPK3, TNFRSF19, ZBTB7C, ZNF606, FKBP4, OPTN, SOX10, EDA2R, IRX2, SORBS1, FBXO44, ADIPOQ, PLIN5, SLC39A6, SNN, SH3BP4, CCDC69, NAV1, LPCAT2, USP37, C6orf132, MARS2, MBOAT2, C9orf152, BRCA2, CELF2, QSOX2, STON1, SYT7, LGI4, ARFIP2, PLXNA4, HAS3, SOX4, TOM1L1, PRKACA, GINS4, ZNF45, MAOA, PFKM, IL1RAP, PTBP1, DOCK5, NPNT, ANK3, LBH, FBXL16, ZWILCH, SUDS3, PATZ1, PAK6, TACSTD2, SEC23B, C22orf39, ZWINT, C2orf72, USP42, EXTL1, ANO6, ZNF320, DUOX1, ZBTB5, TMEM108, KLF5, ST6GALNAC3, SETD4, NR1I2, HMGXB3, SLC9A1, LDB2, TFAP2B, SLC4A5, PTPRT, STX11, PLD2, MUC5B, PRPS2, FBXL2, MFAP3L, RBBP9, GRAMD2B, ZNF112, SPIN4, PTPN11, DLX3, CDCA7, ACVRL1, DOC2A, KIAA1549, MYCBP, TRMT10B, KNOP1, BBOF1, SCN8A, SMAGP, MAPK14, RNF44, ZNF365, SHROOM3, HOOK1, RIBC1, ST6GAL2, TMEM98, ZNF229, CTNNB1, SUSD6, NECTIN1, KHDRBS1, CPSF6, AQP4, DEPTOR, SLC13A3, ATAD3C, SCD5, PPP1R1A, B3GALNT1, NADK, LIMK2, PAX9, LMX1B, GOLGA7B, SYTL5, GNB5, ARFGEF3, DIRAS2, SLC16A2, TRIT1, ARHGEF15, KLB, FBXO41, ZNF3, BCL11B, RABL3, PHYH, FA2H, MFSD6, RHOV, BCOR, EXPH5, MPHOSPH6, PECR, FAM174B, FUT9, MCM9, ZNF627, SALL2, HNRNPH1, VMA12, DIDO1, EPS8, ZNF618, CDH12, KIF18A, BICDL1, HSDL2, GDPD1, BAMBI, CLDN12, KIAA1671, ERBB3, ANXA8, HDAC9, ZNF662, TMEM154, ARHGEF37, TMEM144, SPATA18, KIT, TFAP2A, ETV6, CD99L2, PNPLA2, ATP5MC3, GABBR1, SPIRE2, PHF14, TRPV6, TP53, PLEKHN1, GPC2, PRKX, TMTC2, JCAD, GABARAPL1, PGR, SERPINB5, ITGA2, RTN4, RHOQ, RBBP4, LY75, RAB11FIP4, PLEKHG4, RHOBTB1, LPAR2, STBD1, CDH5, MPZL2, ARSD, FZD7, ABHD12B, EEF1AKMT3, C3orf52, GID8, RBMXL1, ZNF28, NRF1, FXYD3, CCDC85C, DLG5, ASB6, MACC1, ZSCAN25, FAM169A, SMPD3, CRACDL, WDR6, ATAT1, POLDIP2, SEMA5A, NTN4, PDE4A, ESRP2, ZNF493, WNT7B, TBX15, ZBTB47, DKK3, LYPD5, SNX21, SLFN13, DAAM2, SGSM1, GYG2, FAM111A, PTBP3, MAP7, TMPRSS13, LRRC1, C22orf23, ZNF223, RAD23B, PROM1, GPI, FAM234B, EPM2A, TFCP2L1, PDLIM4, MICALL1, CD300LG, VKORC1L1, ERN1, SFMBT2, EFNA3, CCDC14, SBDS, CDT1, TBC1D32, ST6GALNAC2, IP6K2, VDR, ZFPM2, SLC7A1, SSH3, RFC5, PRPF4, SAR1A, CFAP44, SCN4A, TSPAN18, CCDC34, FUNDC2, PRKCI, F2RL2, ZNF91, ATL2, C11orf52, SPTSSB, ADRA2A, EFS, HSF2BP, SLC12A2, FZD5, SCNN1A, ZNF649, YWHAG, RALGPS1, ADNP, FBXO36, GPM6B, GK5, TBX19, SFXN2, PPIL6, LZTFL1, PI15, RAB15, IFFO2, ITIH5, TRMT9B, GBP6, ACVR1C, RAB38, ARHGEF7, NEBL, PRELP, ST14, ECM2, ARHGAP32, KLHDC8A, NEO1, CHMP4C, STAC2, SLC35D4, KLHL5, SOX9, SYNGAP1, ESRP1, CASZ1, ATL1, GPAM, CA13, SHC4, ZNF346, CLDN1, LRRC8E, ABCB1, CDC42SE1, ZDHHC3, ZNF136, IQUB, PRRG4, ACSS1, CDH1, IGSF3, SLITRK6, TMEM169, CCSAP, CARMIL1, PRELID2, NCMAP, CPM, POLR1G, PNMA8A, SPATA33, ARRDC3, MBOAT7, PLEKHA7, ERBB2, CASK, MYO5C, CACNG4, AJUBA, S100B, CIMAP3, PIM2, RGS3, ZNF273, ZNF608, BCAN, THPO, MYB, RASSF7, C1orf226, RASGRF1, CDCA4, KDM2B, SCN5A, SLITRK5, TK2, USP31, GHR, ABAT, FNBP4, CTCF, MUC15, ANO3, HOMER2, PANX2, TAT, BBS1, SGK2, UVRAG, NMNAT2, ST8SIA2, PPP2R1B, PKIB, TMEM231, TMEM139, TTC7B, DIPK2B, COL23A1, STXBP1, AFDN, KDM4C, EDARADD, CLHC1, PROSER3, LRP2BP, DSC2, LRBA, ZNF185, NMUR1, SRGAP3, PRXL2B, FZD6, AGBL2, ANXA8L1, FIGNL1, ZCCHC24, ZNF551, PSD, RBM38, TEX261, GPR156, TMEM135, MREG, UNC5CL, PTPRM, SIDT1, GTF3C4, MAP3K9, WASF3, GOT2, MCTP2, COL4A1, FSTL4, EPHB1, GOLM1, LDHA, INTS14, CRACR2A, SLC34A2, CDK2, CASQ2, SF3B3, STRA6, RORC, SHF, MGP, DNAJC9, RAB27A, EPDR1, SEMA3E, ZIK1, COL9A2, TRAK2, VEPH1, EFNA1, EXO5, CNOT6, LRATD1, KCTD15, MAT1A, PTPN9, DHX33, PHF21B, GNA12, ITSN1, TOMM20, THSD4, MTMR1, MANEAL, EHD2, C17orf100, ATP6V1G1, ACOT13, COL4A6, GRAMD1C, MPZL1, ZC3H4, CHRDL1, TSPAN5, ESYT3, BCL11A, AGRN, CLDN7, ROR2, KLK10, ALPK1, ZNF711, SAMD10, SLC12A8, SV2B, MSX2, TMEM229B, PAPSS1, ANKRD22, ST3GAL3, FAM86B1, NCKAP5, COQ8A, SIPA1L3, RAP1GAP2, SLC11A2, TMEM184A, ACSS2, SUCO, SGCB, TPBG, EBF4, IRX5, ZNF425, FHDC1, PLEKHB1, C19orf12, ZEB1, INAVA, RPS6KA6, KCNE1, NDN, AK5, NEDD4L, SLC35A2, SYNPO, NDC1, ZSWIM5, MARCKSL1, ICOSLG, CXCL16, SLC5A1, NIPAL3, TNNI1, RASSF6, SUCLA2, WDR35, SESTD1, VAV2, PLOD2, ELL3, TRIM2, PADI2, NHERF1, AEN, BEST4, CLDN4, MEAK7, KCNE3, XPO5, PTPRK, ASPH, PCYOX1, HSD17B13, KCTD1, TMEM25, C2orf15, ALDH3B2, VANGL2, JAKMIP3, ZNF217, IPCEF1, INTS6L, RFTN1, PLCH1

Column: 1752-0509-8-83-S3.xlsx-normal_MMI-network-Gene_symbol_coding_RNA; 1752-0509-8-83-S17.xls-Sheet1-Gene_Symbol
Caption: represent both mRNAs and lnRNAs and edges represent miRNAs mediating their interactions (Additional file **3**)  Additional file 3Table S3 — MMI-network built in normal breast tissues. The table lists the normal MMI-network in format abc (i.e., node1, node2, interaction) with additional information on nodes (lncRNAs, mRNAs) and edges (miRNAs)  Click here for file
Genes (1611): ARHGEF7, STC2, ZNF652, SLC7A1, SEC23B, SYT9, LRRC8E, FUNDC2, CASP2, TNNI1, EMX2, SV2B, ADH1B, PHLDA1, ST8SIA2, NPNT, MUC5B, ARHGEF5, CARD14, DOC2A, PRR15, TRPV6, WNK3, STYK1, CCDC30, CDT1, IFFO2, SINHCAF, UTP25, SEC14L2, MBOAT1, UNC5C, ANKRD13A, FXYD3, CTNNB1, H1-0, MARK1, JCAD, LAMC2, SLC25A29, MAGEF1, HACD3, SFMBT2, PGM2, IGF1R, C2CD2, FGD6, DCDC2, COIL, USP54, TMEM98, GPD1, NRG1, CELSR1, TRIM26, NHSL3, AP3S2, TMPRSS13, TACSTD2, GDPD1, HS6ST2, RFC3, MGME1, NME5, TNS4, WASF3, SNX21, ESRP2, AUTS2, GPAM, FZD7, VEPH1, ZNF681, TMEM237, TLR4, ZNF107, ZNF644, MPHOSPH6, CA12, ANO1, KSR2, AKAP12, EYA4, ST6GALNAC2, WNT7B, PTPN9, SLC2A12, FOXQ1, MAPK8IP2, BEX4, RHOQ, DDX31, CAPN2, ITPR2, KCTD14, SMPD3, AP1S3, ERBB3, RIPK4, ZNF483, KIF18A, DLD, MYRF, ZDHHC3, CTCF, MEST, CCR6, RBM12, CLGN, NPAS3, PLEKHB1, LMO7, PTPRK, SET, KATNIP, LHFPL1, ZNF268, XK, PTCHD1, SSH3, SEMA4A, PARP8, NIPSNAP3B, HMGXB3, SUDS3, HHAT, PALM2AKAP2, PDE4A, RAB11FIP4, ITGB8, EIF4EBP2, SLC5A1, TTC7B, IQUB, TPM1, NUDT11, EXO5, ADSS2, DRD2, CTC1, KIT, FOXI1, SNX30, ITGA2, CLMP, ZNF317, SLC12A2, PRKX, ELF3, C1QTNF7, PDE6B, CLSTN1, ADM2, CAV1, NEURL1, SEMA5A, GTF3C4, SCN2B, ASB3, TP53, SS18, DENND5A, OSTM1, USP31, ITGB1, LAMC1, SLC4A8, GOLGA6L9, HEPH, SELENOI, RCC2, TRIM36, ZNF260, MUC15, SGK2, APBA2, TMEM63C, ZNF860, PAICS, CADPS2, IPCEF1, ARFIP2, ACACB, PLPP5, CCDC85C, IL20RA, CDH12, USP28, ZNF273, CBX4, SMC5, FBLIM1, TRIM59, TSPAN14, NEK5, PPP1R1A, HAPLN4, ZBTB9, CCNJL, SDR16C5, SCN2A, SRC, TMEM108, BCL11A, SLC19A3, SLC38A1, CROT, DSC3, CDC42SE1, ZNF793, KL, PRMT6, CSRNP3, ZNF599, NONO, RAB3D, TMEM200B, SYNGR1, SUSD4, UNK, SHF, TWIST1, YWHAG, DUOX1, EPHB1, STRBP, PLEKHS1, WDR35, SBSPON, OSBP2, ZNF112, CACNA1C, SASS6, KCNK2, AFDN, CLVS1, TRAF4, ATP13A4, ZNF140, LRRC8D, RABL2A, TSPAN5, UVRAG, GATA3, SLFN13, POLDIP2, UNC5CL, STX3, MSI2, BEAN1, BTN2A2, TMEM139, BRIP1, AQP4, RABL3, TTC22, E2F5, VTCN1, NOXRED1, CMTM6, ODF2L, CNNM1, KDM2B, ENTPD7, PPP1R13B, KANK1, PGRMC2, PCYOX1L, ADRA2A, KCTD1, PSD, CTDSPL, ZNF750, SNX10, IRF6, FHDC1, COL4A3, KIF26B, HSDL2, FMOD, PECR, ZEB1, TES, LRATD1, PKP1, ZNF830, HAS3, PSD4, MREG, CDKL2, S100B, RIMS3, LBH, EHD2, RNF157, ETV1, ZNF618, LSM11, CPM, TPBG, PAQR7, PCDHA11, ATAD3C, CHD3, ERBB2, INAVA, ZNF516, PPFIA4, FYB2, FLT1, ARAP2, GOT2, COL4A6, MAOA, CTNND2, STX11, NTN4, ALPK3, SOSTDC1, SUCO, VMA12, PRSS16, ADAM10, TMEM140, ARL4C, EPS8L2, CDS1, RBPMS, TOM1L1, MBOAT7, GRPR, KCNIP2, TRIM29, ZNF561, DSC2, RHPN2, CALM1, RTN4, SBDS, EFS, SEMA3E, CDCA4, ZNF320, ZNF493, LRATD2, TRIM14, SYT12, EXOSC2, OSBPL3, SLC25A16, SEC23A, NCKAP5, NGFR, SYNJ2, CCDC8, CFAP91, GID8, EMP1, EDA2R, DGAT1, FA2H, INTS6L, CACNA1D, DCHS2, ARHGAP32, BAIAP2, MECOM, BCOR, NEXMIF, GBE1, MATCAP2, ENPP5, OAT, PLEKHG4B, TCAF2, NHERF1, SUCNR1, RAD18, VANGL2, PDZD2, DIAPH2, TENM2, ASAH1, SOX9, PADI2, PDLIM4, SV2A, AFF3, SGSM1, ESRRG, ZCCHC8, CDH1, BNIP3, DHDDS, FZD6, NAALADL2, MYO5C, RAP1GAP, CGNL1, BICDL1, NIPSNAP1, RASD2, RNF24, FAM111A, KIF3C, POLR1G, WNT11, BHMT2, BCL2L2, MEGF10, SLC4A5, SCD5, RASSF7, SHROOM2, ALCAM, C17orf107, SCN5A, FZD4, RAB7A, RIBC1, PRRG4, CELF5, SAMD10, DDX17, ZNF549, SETDB2, TOB2, RHOH, C1orf116, TFCP2L1, SLC22A3, CSRP1, RNF43, LUC7L2, MYLK, SSX2IP, SLC2A1, PTBP1, FBXL2, SLC14A2, PIGN, DBF4, ORMDL3, ZNF229, RDX, NRF1, DLG5, MACC1, BAIAP2L1, VAMP3, KCNMB1, SLC34A2, TMEM231, ERBB4, RAD51B, POLDIP3, RHOA, RIC3, ZNF10, TRPS1, ABI2, RAB15, SLC39A8, PAX9, GINS1, KLHL31, FNBP1L, TNK1, POGZ, SAXO2, MPZL2, ZNF74, AP1AR, GRAMD1C, NUDT10, FAM169A, NUP210, RAD23B, CCSER1, BCL7B, EFNB3, ATP6V1G1, ZWINT, NUP35, NAA40, TSPAN3, KCTD3, VAV3, RPS6KA6, DTX1, PAPSS1, CRACR2A, TRIM2, RSPO1, ARHGEF37, LAMA4, PGR, KLF5, SERPINB5, SNED1, LZTFL1, GJC1, YTHDC1, PODNL1, RIDA, SLC29A4, ZNF785, MAT1A, ZNF844, BEGAIN, CHKA, HNRNPH1, SCN4A, TP73, PRXL2B, TRIT1, RANBP17, BNIPL, RHPN1, TMPO, PTPRZ1, GRAMD2B, RBPMS2, HNF4G, DIRAS1, SDCBP, ZNF28, TMEM51, ARHGAP44, PTPRQ, PRKN, YPEL2, ACTR3B, B3GNT2, SURF4, ANO3, LMX1B, EXPH5, HDAC9, ASB13, FAM3B, FFAR2, RHOBTB3, RND2, MYBL1, GINS4, RAB27A, ZBTB7C, RASSF10, TMEM267, QTRT2, GNG7, NETO2, ZNF551, ZNF223, TMEM169, MPZL1, PKP2, TMEM26, KBTBD6, UBE2Z, CTBP2, SYNPO, EIF4E3, CADM2, ACSS1, MAPK13, ST6GALNAC3, NEO1, MYCBP, ZBED4, CDCA7, ST3GAL3, EFNA1, SUCLA2, DDR1, PPP1R13L, ANGPT1, CHRM1, TBX19, ZBTB24, IQGAP2, RFLNA, TIA1, XYLB, PIM2, STAC2, CDH5, ZBTB43, NR1I2, RORC, ELAPOR1, XPO5, KCTD15, CMYA5, EDARADD, NALCN, TPD52, MEX3A, HID1, CASQ2, FAM222A, TMEM52B, ZNF649, PRELP, ZNF217, SH3RF1, SLC25A18, TTLL4, ZNF365, TIMP3, NMUR1, POLR1B, IRX2, CLBA1, PRKAR2B, SOX11, SAMD12, PDCD4, ATP1B1, UMPS, GPR39, XDH, SLC11A2, EHD3, SLC52A3, ZNF512, KIF3A, PDK3, GPC2, BAMBI, CANT1, ZZZ3, ZNF45, ATP9A, VGLL4, LIPG, SPATA18, TTC9, SAMD5, MAP3K9, SETD6, NRIP3, ST6GAL2, PEX19, FBXO36, TBX3, ZNF75A, B3GALNT1, MBOAT2, USP37, FAM167A, ZWILCH, PDE2A, GABARAPL1, COL4A1, IGSF3, DENND11, ZNF648, ACTR1A, LIPH, RBM23, EFHC1, MPP2, SLC39A6, TESMIN, NFASC, NSG1, RASL11B, LMCD1, DIRAS2, AKAP5, ETV4, NOS1AP, PNPLA2, FERMT1, GABRP, ARSJ, ADNP, C2orf15, TMEM230, RFTN1, ALDH3A2, EPM2A, SLC35F2, SCAMP5, SATB2, SHANK2, PFKFB3, SEPTIN3, PTPRB, TDP1, DIPK1A, SALL2, ATP5MC3, ZNF418, TLN2, SYPL2, NKRF, CES4A, SMIM3, TMEM229B, ARHGAP31, ITSN1, RTKN2, SCYL3, GGA2, CD2AP, CORO2A, PPAT, TMT1A, ATPAF1, KLHDC7B, TFAP2B, ANKRD53, CFL2, ERG, ZNF608, ESR1, APP, SLC25A40, RASSF6, PROSER2, RASGRF1, TNS3, SEMA3G, PCDH9, CCDC14, SPDL1, COQ8A, RBBP4, ZNF134, CD36, MTCL1, SUSD6, ACER3, COBLL1, AGRN, GNAI1, KLHL42, TKFC, STXBP1, MLPH, TTC19, RBMX, CA8, CXCL16, ATP8B1, FZD3, EPDR1, RXRA, SOWAHB, NRP1, METTL16, FANCD2, NEK8, SLC7A5, TASP1, EBF3, BRCA2, GRHL1, BNIP3L, BACH2, SAR1A, SPATA13, RFWD3, CCDC85A, F2RL1, DHX33, MAP3K1, RBM8A, DTX3, RAB39B, ZDHHC23, GHR, CHMP4C, AGBL2, DIPK2B, PNMA8A, TRAK2, ERN1, QSOX2, MAP7, GDAP1, NCMAP, GABBR1, SHISA9, PLCH1, ITGB1BP1, KLHDC8A, HAUS5, MEOX2, AK5, KIAA0753, DIP2B, TRMT10B, RARB, PIAS3, RASAL1, CEACAM1, MGP, SDC4, TMEM87B, LDHA, MBLAC2, PARVA, GALNT6, KCNE1, NDN, CRISPLD1, BEST4, CCDC69, MYO6, ZNF136, TENT5C, AARD, COL23A1, FIGNL1, HOOK1, ARNT2, PKDCC, NAV1, H3-3B, TOMM20, ZYG11A, SLC25A20, TTLL5, GRHL2, GCNT1, MARCKSL1, EML4, CACNG4, PHC1, P2RX4, EPHB4, BAALC, SORBS1, FHAD1, IL20RB, ALDH3B2, STK26, SPTSSB, SNAPIN, SEMA4B, CRACDL, COBL, LY75, DKC1, GCSAM, PERP, GOLGA8A, MDH1B, CHSY1, ZSWIM4, TMEM154, PKIB, PCYT1B, TMED3, IQCB1, PHYH, IGSF5, FZD5, RFC5, NMNAT2, BCL11B, SLC1A2, NPR3, LRBA, POGK, CLDN12, IP6K2, PAK6, TRAM1L1, ZBTB33, MARS2, ACO1, IL1R1, PAQR5, CCDC191, CSTPP1, FAM241B, LRP2, SPINT1, FNBP4, LIG3, RPS6KA1, NMT2, CLCN4, ARHGEF15, FZD1, PRKCQ, SYTL5, FLRT3, IRX5, GPM6B, PI15, LZTS1, ANGPTL2, INPP5K, GLYATL1, DCAF7, GBP6, GINS2, TMPRSS3, SLAIN1, C11orf52, CLDN11, TOMM34, TENT5B, SVIP, ABHD17C, PANX2, ABCC3, AQP3, C6orf132, LDB2, KCTD20, ACOT11, PICALM, BBOF1, HS3ST1, WHRN, CCDC34, CA13, TMEM130, ELL3, KY, RCAN3, FANCF, GRHL3, SLC16A4, ING5, B4GALT1, KIAA1217, ALDH18A1, ZNF439, TRMT9B, LYPD5, HNRNPD, DNAJC9, GPR156, PLK2, ANKRD22, CTNND1, NADK, ACOX1, SEZ6L2, RTN3, MAPK14, LRAT, C12orf76, XBP1, SHROOM4, POU2F3, RAB27B, SLC9A1, SLITRK5, MANEAL, MYO15A, ELF5, GYG2, SLC4A7, TIFA, USP42, LYPD6, TMEM71, PLEKHH1, RBMXL1, PROM1, SH3BP4, CEP83, BCL2L11, NEBL, FANCL, ITGA10, CMTM4, PRDM10, NEGR1, ESRP1, PPP3CB, GRIK3, DAAM2, WNT4, HOMER2, BBS1, RALGPS2, CXADR, GRIP1, IL1RAP, ESYT3, RAP1GAP2, CACNB3, OSGIN2, GNS, POU2AF1, ARRDC3, TTC8, ZNF211, SCNN1A, IQCH, FBXW8, EDEM1, ZNF606, TK2, ASPH, PTPN11, BCAP29, ZNF530, LRRC1, PROSER3, CRTAP, CDCP1, TGFBR2, ZCCHC24, SHC4, FOXN3, SLC35B2, DNMT3B, FAXC, NFYA, TRIM46, CCDC9B, EFNA4, SGCB, PAN3, CD300LG, WDR6, TVP23A, SETD7, TLE1, ACBD7, TJP2, PLEKHA6, NNT, C10orf90, MYO1C, TESK2, SLC13A3, NECTIN4, TXLNA, AFAP1L1, DERL3, PCYOX1, ACVRL1, CLDN7, ZNF263, DSC1, SRGAP3, CYP4F22, TP63, RHOBTB1, PHF14, ZNF329, ABCC9, SLC35F3, GOLGA7B, LPCAT2, ZNF185, ZSCAN12, SNRK, FBXO41, TP53BP2, BTRC, GPT2, MAPKBP1, STK40, ZNF708, KLK10, MYCBP2, ZNF544, ITPR1, ARHGAP24, DAPP1, NSUN7, TSPYL4, RBM38, SDR42E1, TBC1D9, FSIP1, DIDO1, MAP7D3, FGF2, KDM4C, UBE2D4, HSF2BP, TMEM184A, PPP2R1B, TNFRSF11A, NDC1, AFAP1L2, SH3GLB1, PSTPIP2, PLPP6, PLAAT5, ARHGAP39, P3H2, LRP2BP, SCN8A, SPATA6L, CRB2, SAPCD2, PITPNM3, FMN1, NOLC1, C1orf226, CHD6, FSTL4, RUNX3, GALNT7, LRRC27, CYP26B1, PPM1H, PPP1R14C, POF1B, RALGPS1, KCNE3, CHRNB2, GLS2, TSPAN18, RASGRP1, ZNF300, TFAP2C, ZNF26, TAT, CNNM4, ZNF814, ZNF91, ABHD12B, LGR6, ABCD2, RUNX2, OR51E1, AEN, L3MBTL4, USP43, EML1, PATZ1, PHF21B, DNAH5, SF3B3, WSB2, SDK2, RAPGEFL1, CD24, CELF2, SORBS2, HADHB, FRMD6, WWC1, NCCRP1, SHTN1, FAM86B1, MARK2, ZBTB47, PEG10, OPTN, KCNJ14, GK5, TNFRSF19, ZNF425, ZNF250, ALKBH5, ACSS3, CPPED1, PDE4B, KIF23, KIAA1549, SPRING1, ISG20L2, ZSWIM5, KLB, CARMIL1, ILRUN, FAM13B, PTPRS, MYO16, TRIM62, TMEM135, PRPF4, PRKACA, ASB6, GOLM1, FAM174B, CAV2, ADGRG1, MYO5B, CASP6, DENND2B, MORN4, GLI3, LAYN, VDR, PRR15L, F2RL2, ETNK1, NECTIN1, SRSF12, TMEM144, ZBTB5, COL8A2, C19orf12, SHROOM3, SORL1, RGS3, PM20D2, FJX1, CCDC6, SAYSD1, ANK2, CEP85, RAI1, KHDRBS1, AIFM2, PRPF38A, CD99L2, DLG3, SS18L1, CYB561, CCDC92, ACSS2, CCDC120, CFAP44, ASTN2, CASK, SYT7, ERICH3, B3GAT1, PLIN5, C9orf152, CDCA7L, FRMD4A, CCSAP, HSPA12A, ANKS1B, SORT1, EML5, STX12, SDC1, FRAS1, TC2N, DGAT2, ACOT13, PJA1, LVRN, JPH1, VAV2, CACNB4, HOXC8, TACC1, CX3CL1, NUP62CL, INSYN2B, ARSD, MGAT4A, RUNX1, SPATA33, ZNF254, KLHL13, SPEF2, ZNF346, EXTL1, CASZ1, PARD6G, HMGCS2, MMD, PTGER3, DEDD, MLXIPL, ANO6, PRLR, ZNF12, LPAR2, ZNF662, SPATS2, SIPA1L3, TGFA, FBXL19, ZNF667, CIMAP3, ZNF562, ZFPM2, SGCG, HCAR2, MAML1, ZNF93, TMEM123, PRDM15, FBXL16, SLC16A2, ABLIM3, MMS22L, THPO, SNN, DSP, DNALI1, CFAP263, RAB3IP, SPARC, COG3, EVA1A, CLIC5, MTMR1, RBBP9, TSEN34, CHRDL1, C22orf23, GNB5, CNTD1, THUMPD1, ZNF33A, DZANK1, SESTD1, TET3, PTK6, TFAP2A, HNRNPF, MSI1, ARHGAP19, SEPTIN11, STS, SLC12A8, DFFB, PTBP3, CNOT6, RNF44, ICOSLG, SPTBN1, ZSCAN25, RHOV, KCNB1, FBXO21, TGIF2, PTPRM, SLC1A7, ZNF627, PIGR, HOMER1, SPIRE2, SIN3A, PRKCI, NAV2, SYNGAP1, PRPS2, FUT2, RAB36, QKI, EHF, EBF4, PROM2, KCNS1, IL4R, TMEM67, PDGFA, FGFR2, ST6GALNAC5, ZNF202, SFXN2, HNMT, ZNF682, ZNF552, KRT80, ZNF875, DEPTOR, PHACTR4, MSX2, FARP1, KLHL5, PATJ, GRK3, PHKA1, CHDH, GLB1L2, ALPK1, LEF1, APH1A, PPIL6, CADM1, NAP1L2, ADIPOR2, CLDN4, CSPG4, GCNT2, ANXA8, ILDR1, FAM234B, C3orf52, MCTP2, CCDC125, ROR2, RBM47, ABHD5, CADM4, PLS1, EEIG1, JUP, TDRP, PLXNA4, PTK7, ADAM28, ABCB1, ETV5, ST8SIA1, SOX4, HEPACAM2, STBD1, GREB1, KDM5B, TENM4, SAXO6, DCAF16, DHRS13, HS6ST1, ZNF423, MTURN, FUBP1, NSUN6, MMRN2, JAKMIP3, TRAPPC2, NEDD4L, EPS8, IKBKB, PIP4K2C, TMEM25, NT5C2, GLDN, THSD4, METAP1, CDKN2B, CLXN, MCM9, MAP4, COL9A2, UBXN10, DUSP16, RNF39, SBK1, NIPAL3, PKP4, SLC7A11, PKHD1, DLX3, FUT9, ICMT, CDK2, FBXO27, PXDN, MAGI3, PRELID2, C22orf39, CD302, SIDT1, HSD17B13, ATL1, CDK20, ST14, PLEKHG4, ATPSCKMT, ADIPOQ, NFXL1, OXTR, UBIAD1, ZNF135, RAB11FIP1, KNOP1, INTS14, CYP27B1, LIMK2, IFNLR1, TRIM27, C17orf100, SETD4, MFAP3L, PFKM, PGAP2, AMIGO2, KCNK1, KIAA1671, SLC15A2, DHFR2, BCAN, KIF5C, ABAT, BTBD3, BRD1, ZNF711, PTPN2, STON1, ATAT1, LPL, STRA6, GNA12, SLC35D4, GNG2, C2orf72, SOWAHC, LGI4, SMAGP, ECM2, TMTC2, EEF1AKMT3, TCF7, KIF24, SLC35A2, SFRP1, DOCK5, SLITRK6, SP6, NTM, SPICE1, DKK3, PARD6B, SEMA4D, SCNN1G, MAPK10, TNIK, BEND3, CDH3, ASPNAT, ANXA8L1, JARID2, AJUBA, ZNF3, ZNF709, TBC1D32, MEAK7, SPIN4, ADAM11, COL17A1, TBX15, TBC1D22B, CD164L2, FAT2, NWD1, ZNF548, MYB, PLOD2, ATL2, TEX261, RNF183, MUC20, ACVR1C, PTPRT, IQSEC3, REPS2, ROBO4, RSBN1L, ANK3, FKBP4, CLHC1, ODF2, SLC25A15, PDE1C, MICALL1, PLEKHA7, IL17RD, VKORC1L1, ANXA6, CDC50B, RBM11, SOX10, MFN2, FCHSD1, FHIP1A, LRRN1, PRR3, SMARCC1, GTF3C2, HSPB7, DSG2, PNN, SLC16A6, RAB38, FOXA1, EPAS1, SPIN3, DIRAS3, EZR, ZC3H4, ETV6, CLDN1, PLD2, ANKRD40, PXYLP1, FBXO44, GALNT3, ARFGEF3, ADGRL4, HDAC1, GRAMD2A, ZNF286A, TBC1D2B, CPSF6, GABRE, SRSF6, CDHR1, GPI, CDC14A, PLEKHN1, ZNF33B, CTIF, ITIH5, MFSD6, B3GALT5, FAM110C, RPGRIP1L, ZNF19, ZIK1, CMTM7, EFNA3, ABTB3
